Paper: PMC8440811
Source: Rummagene, which extracts columns of genes from supplementary tables. Genes are given as human symbols even where the study used another organism, and not in the table's order.

Column: Table_1.XLS-downregulated_genes-Name
Caption: value < 0.05, 1,219 significant DEGs, including 496 upregulated and 723 downregulated, were identified (**Supplementary File 1**)  Click here for additional data file
Genes (705): ABCA3, ABCA6, ABCA8, ABCB1, ABCG2, ABHD6, ABI3BP, ABLIM3, ACADL, ACOXL, ACSS3, ACVRL1, ADAMTS1, ADAMTS8, ADAMTSL3, ADARB1, ADCY4, ADGRB3, ADGRE1, ADGRL3, ADH1A, ADH1B, ADHFE1, ADIRF, ADPRH, ADRA1A, ADRA2C, ADRB1, ADRB2, AFAP1L1, AFF3, AGER, AGPAT4, AGTR1, AHNAK, AHSG, AJAP1, AKAP12, AKAP14, ALAS2, ALDH1A2, ALKAL2, ALX1, ANGPT1, ANGPTL1, ANGPTL7, ANKRD1, ANKRD29, ANO2, ANOS1, ANXA3, AOC3, AOX1, APLN, APOA1, APOA2, APOL3, AQP4, ARAP3, ARC, ARHGAP29, ARHGAP31, ARHGAP6, ARHGEF26, ARHGEF6, ART4, ASPA, ATP1A2, B3GALNT1, BAALC, BCHE, BCL6B, BDNF, BEX1, BMP2, BMP5, BMP6, BMPER, BMX, BTNL9, C10orf67, C14orf132, C1QTNF2, C1QTNF7, C1orf162, C1orf21, C1orf87, C6, C8B, CA2, CA4, CAB39L, CABCOCO1, CACNA2D2, CALCRL, CAMK2N1, CAMP, CAPN3, CAPSL, CASP12, CASQ2, CAT, CAV1, CAV2, CAV3, CAVIN1, CAVIN2, CBFA2T3, CCBE1, CCDC60, CCDC68, CCDC85A, CCL14, CCL23, CCN5, CCND2, CD300LG, CD33, CD36, CD40LG, CD52, CD5L, CD69, CDH13, CDH19, CDHR3, CDKN1C, CDO1, CES1, CFAP100, CFAP161, CFAP52, CFD, CFL2, CFP, CGNL1, CHI3L2, CHRDL1, CHRM1, CHST9, CIMIP1, CLDN18, CLEC12A, CLEC14A, CLEC1A, CLEC1B, CLEC2B, CLEC3B, CLEC4M, CLIC3, CLIC5, CLXN, CNTN6, COL13A1, COL4A5, COL4A6, COL6A5, COL6A6, COLEC10, COLEC12, CORO2B, CORO6, COX4I2, CPB2, CRTAC1, CRYAB, CSF3, CSPG4, CTNNAL1, CTNND2, CTSG, CX3CR1, CXCR2, CYBRD1, CYP27A1, CYP2F1, CYP3A7, CYP4B1, CYP4Z1, CYS1, CYTL1, CYYR1, DACH1, DAPK2, DCDC2, DCDC2B, DEFA3, DENND2A, DES, DISP1, DIXDC1, DNAH9, DNAI2, DNASE1L3, DNASE2B, DOCK11, DOK6, DPEP2, DPP6, DRC3, DUOX1, DUOXA1, DZIP1, ECRG4, ECSCR, EDN1, EDNRB, EFCC1, EGFL7, ELAPOR2, EMCN, EML1, EMP2, ENG, ENTREP1, EPAS1, EPB41L2, ERG, ESAM, EYA4, F10, F11, FABP4, FABP5, FAM107A, FAM110D, FAM124B, FAM13C, FAM162B, FAR2, FBLN5, FBN3, FCN3, FERMT2, FEZ1, FGD5, FGF10, FGF2, FGFBP2, FGFR4, FHL1, FHL5, FIBIN, FILIP1, FKBP1B, FLI1, FMO2, FOLR3, FOSB, FOXF1, FOXF2, FPR2, FREM3, FRMD3, FST, FXYD1, FYB2, FZD4, GALNT13, GATA2, GATA3, GBP4, GDF10, GFOD1, GFRA1, GGTA1, GHR, GIMAP1, GIMAP7, GIMAP8, GIPC2, GJC1, GKN2, GLDN, GLIPR2, GMFG, GNG11, GNLY, GPA33, GPC3, GPD1, GPIHBP1, GPM6A, GPM6B, GPR146, GPX3, GRIA1, GRK5, GSTA3, GSTM5, GUCY1A2, GYPC, GYPE, HACD1, HACD4, HBA2, HBB, HBD, HBE1, HBG1, HBZ, HCAR3, HECW2, HEG1, HEY1, HEY2, HHIP, HIGD1B, HLF, HMGCLL1, HOATZ, HOXA4, HOXA5, HOXA7, HSD17B6, HSPA12B, HSPB2, HSPB3, HSPB6, HTR3C, HYAL1, ICAM2, ID1, ID3, ID4, IGFBP6, IGSF10, IHH, IL18R1, IL18RAP, IL33, IL33R, IL3RA, IL6, IL7R, INMT, INSC, IQCN, IRX1, ITGA8, ITIH3, ITLN1, ITLN2, ITM2A, JAM2, JAML, JCAD, KANK4, KCNA4, KCNA5, KCNB1, KCNK17, KCNRG, KCNT2, KCTD16, KHDRBS2, KIAA0408, KL, KLB, KLF4, KLK11, KLRC3, KLRD1, KLRF1, KRT4, L1TD1, LDB2, LDLRAD1, LEPR, LGALSL, LGI3, LGI4, LHFPL6, LIFR, LIMS2, LIN7A, LMCD1, LMO2, LPL, LRRC2, LRRC36, LRRK2, LRRN3, LRRTM4, LSAMP, LYVE1, MAF, MAL, MAMDC2, MAOB, MAPK4, MARCO, MATN3, MCAM, MCEMP1, MCOLN3, MFAP4, MGAT3, MME, MMRN1, MOGAT1, MPDZ, MS4A15, MS4A2, MS4A7, MS4A8, MSRB3, MT1M, MTCL3, MYCT1, MYH10, MYH2, MYOC, MYOM2, MYRIP, MYZAP, NAALAD2, NANOG, NCKAP5, NDRG2, NDRG4, NDST1, NECAB1, NEDD4L, NES, NEXN, NFE2, NMUR1, NOSTRIN, NOTCH4, NOVA2, NPNT, NPR1, NPR3, NPY1R, NRG1, NRG3, NRN1, NTN4, NTNG1, NTNG2, NTRK3, NXF3, OASL, ODAM, OGN, OLR1, OR5P2, OTC, OTUD1, P2RY1, P3H2, PALM2AKAP2, PALMD, PAPSS2, PAQR5, PCDH15, PCDH9, PCOLCE2, PDE1C, PDE2A, PDE3B, PDE5A, PDE6A, PDE8B, PDGFB, PDK4, PDPN, PDZD2, PEAK1, PEAR1, PEBP4, PEG10, PEG3, PF4, PGC, PGM5, PGR, PHACTR1, PI16, PID1, PIP5K1B, PKHD1L1, PKIA, PKNOX2, PLA2G1B, PLAC8, PLAC9, PLCB4, PLCE1, PLCXD3, PLEKHH2, PLPP3, PNMT, PODXL, POPDC1, PPARG, PPARGC1A, PPBP, PPP1R14A, PPP1R3C, PRAM1, PRG4, PRICKLE1, PRICKLE2, PROK2, PRPH, PTGDR, PTGER4, PTGFR, PTGIS, PTPN21, PTPRB, PTPRD, PTPRM, PTX3, PZP, RADIL, RADX, RAMP2, RAMP3, RANBP3L, RAPGEF4, RASA3, RASIP1, RBP2, RBP4, REEP1, RELN, REP15, RERG, RERGL, RETN, RETREG1, RGCC, RGS18, RGS22, RGS9, RGS9BP, RHOJ, RIPOR1, RNF125, RNF144B, RNF182, ROBO2, ROBO4, ROPN1L, ROR1, RPS4Y1, RS1, RSPH4A, RSPO1, RSPO2, RSPO3, RSPO4, RTKN2, RUNX1T1, RXFP1, RYR2, S100A12, S100A3, S1PR1, SASH1, SCARA5, SCGB1A1, SCGB3A2, SCN4B, SCN7A, SCNN1G, SEC14L3, SELENOP, SELP, SEMA3B, SEMA3D, SEMA3G, SEMA5A, SEMA6A, SERPINA10, SERTM1, SESN1, SFRP1, SFTPA1, SFTPA2, SFTPC, SGCA, SGCD, SGCE, SGCG, SH2D1B, SH2D3C, SH3BP5, SH3D19, SH3GL2, SH3GL3, SHANK3, SLC14A1, SLC19A3, SLC1A1, SLC2A12, SLC39A8, SLC46A2, SLC51B, SLC5A9, SLC6A4, SLCO2A1, SLIT2, SLIT3, SLPI, SMAD6, SMAD9, SNCA, SNTN, SOCS2, SOSTDC1, SOX17, SOX5, SOX7, SPAG8, SPN, SPOCK2, SPTBN1, SRL, SRPX, SSTR1, ST6GALNAC2, ST6GALNAC3, ST6GALNAC5, ST8SIA6, STAC, STARD13, STARD8, STARD9, STON1, STX11, STX2, STXBP6, SULT1C4, SUSD2, SVEP1, SYCP2L, SYN2, SYNC, SYNM, SYNPO2, SYNPO2L, SYT15, TAL1, TAMALIN, TBX2, TBX3, TBX4, TBX5, TCEAL2, TCF21, TEK, TENT5B, TEX14, TGFBR3, TGM1, THBD, TIE1, TIMP3, TLL1, TMEM100, TMEM139, TMEM47, TMEM88, TMOD1, TMT1A, TNNC1, TNXB, TPPP, TRHDE, TRIM58, TRPC3, TRPV2, TSPAN18, TSPAN7, TTLL7, TTN, TUBB1, TUBB6, TYRP1, UACA, UPK3B, VEGFC, VEGFD, VEPH1, VGLL3, VIP, VIPR1, VSIG2, VSNL1, WASF3, WFDC1, WFS1, WIF1, WNT2B, ZBED2, ZBTB16, ZC3H12B, ZNF366, ZNF385B, ZNF423, ZNF677

Column: Table_1.XLS-upregulated_genes-Name
Caption: value < 0.05, 1,219 significant DEGs, including 496 upregulated and 723 downregulated, were identified (**Supplementary File 1**)  Click here for additional data file
Genes (483): ABCA12, ABCA4, ABCC3, ACAD8, ACHE, ADAM28, ADAM8, ADAMDEC1, ADGRF1, ADGRG1, ADM2, AGR2, AHNAK2, AIM2, AKR1B10, ALDH18A1, ANKRD22, ANLN, ANXA10, AP1M2, AQP5, ARHGEF16, ARHGEF19, ARL14, ARSL, ASPHD1, ASPM, ATP10B, ATP1B1, B3GNT3, BAAT, BCL2L15, BCO1, BDKRB2, BIK, BIRC5, BMAL2, BMP8A, BPIFA1, BRDT, BSPRY, BUB1, C2CD4A, CABYR, CAPN12, CATSPERB, CBLC, CCL19, CCL20, CCL22, CCL7, CCNB2, CCNO, CD19, CD1A, CD207, CD24, CD27, CD79A, CDC25C, CDCA2, CDCA7, CDCP1, CDH1, CDH3, CDKN2A, CDKN3, CEACAM1, CEACAM5, CEACAM6, CEACAM7, CELSR3, CENPA, CENPF, CEP55, CFB, CHEK1, CHI3L1, CHIT1, CILP, CILP2, CKAP2L, CLDN1, CLDN10, CLDN12, CLDN3, CLDN4, CLDN7, CLEC5A, CLIC6, CNFN, CNGA1, COL10A1, COL11A1, COL17A1, COL1A1, COL1A2, COL24A1, COL3A1, COL5A1, COL5A2, COMP, COXFA4L3, CP, CPD, CPNE4, CPNE5, CR2, CRABP2, CRELD2, CST1, CST2, CTHRC1, CTSE, CXCL13, CXCL14, CYP1B1, CYP24A1, CYP27B1, CYP2J2, DECR2, DEPDC1B, DEPTOR, DLX5, DMRTA2, DNAH14, DNAJC12, DOK5, DPP10, DPP4, DSC2, DSG2, DSP, E2F2, E2F8, EDN2, EEF1A2, EFNA4, EGF, EHF, ELF3, ELMO3, ENC1, ENTPD3, EPCAM, EPHB2, EPHX3, EPN3, ERN2, ERO1A, ESCO2, ESRP1, ETV4, EXO1, F12, F2RL1, FA2H, FAM111B, FAP, FBXO16, FBXO32, FCGBP, FCRL2, FCRL5, FDCSP, FERMT1, FGF11, FGFBP1, FGL1, FHL2, FKBP11, FNDC1, FRK, FRMD5, FUT2, FUT3, GABBR2, GALNT10, GALNT14, GALNT6, GALNT7, GCNT3, GDF15, GFPT1, GFRA3, GFUS, GGT5, GJB2, GJB6, GLB1L3, GNGT1, GOLM1, GPR37, GPR87, GPT2, GPX2, GRAMD2B, GREM1, GRHL1, GSDMB, GSDMC, H2AC13, H2AC16, H2BC13, H2BC14, H2BC17, H2BC5, H3C2, HABP2, HCN3, HGD, HHIPL2, HIF1A, HKDC1, HLA-DOB, HLA-DRA, HMGA1, HMGB3, HMMR, HNF4G, HOOK1, HOPX, HORMAD1, HOXC9, HS3ST1, HS6ST2, HSF2BP, IGFBP3, IGFL2, IGSF9, IL2RA, IL36G, IL37, INAVA, INHBB, IQGAP3, IRF6, ITGA11, ITGB4, ITPKA, JPT1, KCNK1, KCNK5, KCNN4, KCNQ3, KDELR2, KDELR3, KIF14, KIF1A, KIF20A, KIF26B, KIF2C, KISS1R, KREMEN2, KRT15, KRT16, KRT17, KRT19, KRT6A, KRT6B, KRT80, KRTCAP3, LAD1, LAPTM4B, LCN2, LEMD1, LGALS3BP, LGR4, LGSN, LIMK1, LRIG3, LRRC15, LRRC31, LSR, LTF, LY6D, MANEAL, MAP3K13, MAP7D2, MAPK13, MARCKSL1, MAST1, MB, MDK, MELK, MESP1, MEX3A, MKI67, MMP1, MMP10, MMP11, MMP12, MMP13, MMP3, MMP7, MMP9, MND1, MNX1, MS4A1, MSI2, MSMB, MUC1, MUC13, MUC4, MUC5B, MXRA5, MYEOV, NECTIN1, NECTIN4, NEK2, NELL1, NET1, NGEF, NLN, NMU, NQO1, NUF2, NXPH4, OCIAD2, ONECUT1, OVOL1, P2RY6, PADI1, PAEP, PAFAH1B3, PAK6, PAX7, PCP4, PDIA4, PDZK1IP1, PGM2L1, PHLDA2, PI15, PITX1, PKIB, PLA2G7, PLAAT1, PLAU, PLEK2, PLEKHG7, PLPP2, PLPP4, POSTN, PPP1R14D, PROM1, PROM2, PRSS2, PRSS8, PTGES, PTK6, PTK7, PTPRH, PYCR1, RAB25, RAB26, RALGPS2, RAMP1, RASAL1, RCC1, REEP6, RGS1, RGS17, RHBDL2, RHOD, RMI2, RRM2, S100A2, S100P, SACK1A, SACK1D, SACK1H, SALL4, SBK1, SCG5, SCGB2A1, SCNN1A, SDC1, SDS, SEL1L3, SEMA4B, SERINC2, SEZ6L2, SFN, SFRP4, SGPP2, SIX1, SIX4, SLC12A8, SLC16A7, SLC16A9, SLC28A3, SLC2A1, SLC2A5, SLC33A2, SLC35F2, SLC39A11, SLC41A2, SLC44A4, SLC44A5, SLC4A11, SLC50A1, SLC67A1, SLC7A11, SLC7A5, SLCO1B3, SLCO5A1, SMPDL3B, SOX9, SPAG4, SPAG5, SPDEF, SPIB, SPINK1, SPINK5, SPINT1, SPINT2, SPP1, SPRR1B, SPSB1, SPTBN2, SRPX2, SSR4, ST14, ST6GALNAC1, STEAP1, STEAP3, STK32A, STK39, STRA6, STYK1, SULF1, SYT12, SYT7, TCN1, TDO2, TFAP2A, TFAP2D, THBS2, THY1, TIMP1, TK1, TLCD1, TM4SF4, TMC5, TMEM156, TMEM176A, TMEM176B, TMEM45B, TMEM63C, TMEM92, TMPRSS11E, TMPRSS4, TMT1B, TNFRSF21, TNS4, TOP2A, TOP6BL, TOX3, TPBG, TPX2, TRIM2, TSPAN1, TUBB3, UBE2C, UBE2T, UCHL1, UGT8, UHRF1, VCAN, VGF, VMP1, VSIG1, VSTM2L, VTCN1, VWA1, WDR86, WFDC2, WNT7B, XAGE1A, XDH, XKRX, XPR1, ZDHHC9

Column: Table_2.XLS-DEGs_in_the_yellow_module-Unnamed_0
Caption: = 6E−05 and T (correlation coefficient = −0.32, P = 2E−09) (Figure 4E and **Supplementary File 2**)  Click here for additional data file
Genes (285): ABCB1, ABI3BP, ACP2, ADAMDEC1, ADPRH, AKAP7, AMPD3, ANKRD44, AP1M2, APBB1IP, APH1B, APOL3, ARHGAP25, ARHGAP30, ARHGEF6, ARID5A, ARRB2, BCL2, BIN2, BLNK, BMAL1, BPNT1, BTK, BTN3A1, BTN3A2, CALM1, CARD8, CBFA2T3, CBX6, CCDC50, CCL19, CCL21, CCL22, CCL5, CCND2, CCR8, CD180, CD19, CD27, CD38, CD40LG, CD69, CD72, CD79A, CD79B, CDC14A, CFP, CHN2, CLDN7, CLEC4E, CMKLR1, CPNE5, CR2, CRTAM, CST7, CXCL13, CXCR4, CYP1B1, CYP26B1, CYP7B1, DENND3, DERL3, DGKA, DOCK11, DOCK2, DOCK4, DPEP2, EAF2, EGR2, EPB41L3, EPCAM, EPN3, ETS1, EVI2B, FAM171A1, FAR2, FCRL5, FCRL6, FDCSP, FGD3, FGL2, FLI1, FLT3LG, FNBP1, FRMD3, FYN, GAB3, GATA3, GBP1, GBP4, GCAT, GIMAP1, GIMAP2, GIMAP4, GIMAP6, GIMAP7, GIMAP8, GIT2, GNG2, GNLY, GPR65, GRAP, GRAP2, GYPC, GZMA, GZMB, GZMH, HCFC2, HDC, HHEX, HIVEP3, HLA-DOB, HPS5, HSD11B1, ICAM2, ID2, IKZF1, IKZF3, IL15, IL16, IL18R1, IL18RAP, IL3RA, IL7R, IQSEC1, IRAK3, IRF4, IRF8, ITGA6, ITGAL, ITGAX, ITK, ITM2A, JAK2, JAZF1, KAT2B, KCNAB2, KCNJ5, KLF12, KLF6, KLHL9, KLRB1, KLRG1, KRTCAP3, LCP1, LGALS2, LILRB1, LPXN, LTB, LTF, LYL1, MAF, MAL, MAN1A1, MAP7D3, MAPK11, MARVELD3, MBP, MCTP1, MERTK, MESP1, MFNG, MLKL, MS4A1, MYO1F, MYO7A, MZB1, NDUFS2, NFE2L3, NKG7, NLRP1, NLRP3, NMB, NMT2, NR2F6, NRN1, NTN4, OPTN, OTUD1, P2RX1, P2RY1, P2RY13, P2RY14, P4HB, PARP11, PDE4B, PDHB, PIK3CG, PKIA, PLA1A, PLA2G4C, PLA2G7, PLCL2, PLEKHA2, PNOC, POU2AF1, PPP3CC, PREX1, PRF1, PRKCB, PRKCH, PRKCQ, PRR5L, PSIP1, PTGDS, PTGER2, PTGER4, PTK2B, PTPN1, PTPRC, QKI, RAB25, RAB37, RAB8B, RASA3, RASGRP2, RASSF1, RASSF2, RASSF8, RCBTB2, RCSD1, RGS1, RNF125, RTN1, RTP4, SAMD9, SCAMP3, SCAMP5, SEL1L3, SERPINB9, SERPING1, SH3BGRL, SIDT1, SLC16A6, SLC25A30, SLC2A6, SLC35B1, SLC36A1, SLC4A7, SLC8A1, SLC9A7, SLC9A9, SPIB, SPINT1, SPN, SPOCK2, SPR, SRP9, STAT5A, STAT5B, STK10, STK4, STX2, STX7, TALDO1, TBC1D1, TBC1D2B, TDO2, TFB2M, TIAM1, TLCD1, TLE4, TLR10, TLR6, TM6SF1, TMEM156, TMEM176B, TNFRSF17, TNFRSF4, TNFRSF9, TNS3, TOX, TRAF5, TRAP1, TRPM2, TSPAN32, TTC7B, UGDH, VNN2, VPREB3, ZBED2, ZDHHC14, ZFP36L2, ZHX2, ZNF438
